Source: Rummagene, which extracts columns of genes from supplementary tables. Genes are given as human symbols even where the study used another organism, and not in the table's order.

Genes (23): ANKRD55, CCL21, CCR6, CD28, CD40, CD58, CTLA4, IL2RA, IL2RB, IRF5, PRDM1, PRKCQ, PTPN22, PTPRC, PXK, RBPJ, REL, SPRED2, STAT4, TAGAP, TNFAIP3, TNFRSF14, TRAF6
Column: v1.xml-Table_2-Gene

Paper: PMC3030622
